Paper: PMC8227997
Source: Rummagene, which extracts columns of genes from supplementary tables. Genes are given as human symbols even where the study used another organism, and not in the table's order.

Column: biomedicines-09-00618.nxml--Gene_Symbol_RefSeq_ID
Genes (15): FRG2C, SYNPR, TNFSF8, PRMT8, ROPN1, SETD4, FANK1, NDST3, ESRRG, TEDDM1, RBBP4, CFH, PJA2, ASNS, DIS3L
